Paper: PMC7290783
Gene lists read by software from the paper's tables and supplementary files (Rummagene). Names were converted to human gene symbols, whatever the organism studied; row order is not kept.

Column: genes-11-00496.nxml--Wnt_Component
Caption: of studies implicating Wnt ligands and components of the Wnt signalling pathway with CKD (**Table 2**)  Wnt components have roles in various chronic kidney diseases (CKDs)WNT1WNT4WNT5AWNT9BWNT11LRP5LRP6β-cateninNPHP2/InversinVANGL2CELSR2SCRIBBLE
Genes (9): CELSR2, LRP5, LRP6, VANGL2, WNT1, WNT11, WNT4, WNT5A, WNT9B
